Paper: PMC4605286
Gene lists read by software from the paper's tables and supplementary files (Rummagene). Names were converted to human gene symbols, whatever the organism studied; row order is not kept.

Column: supp_gkv562_nar-00852-met-k-2015-File012.xlsx-Supplementary_Table_S1-Gold-standard_literature-supported_fusion_genes
Caption: SUPPLEMENTARY DATA
Genes (60): ABCA5, AHCYL1, ANKS1A, ARFGEF2, ARHGAP19, ATP1A1, ATP9A, ATXN7, ATXN7L3, BCAS1, BCAS3, BCAS4, BEND7, BMERB1, CHEK2, DDHD1, DEPDC1B, DMRT2, ESR1, FBRSL1, FOXA1, GATAD2B, GCN1, GRHL2, IFT52, KCND3, MYO6, MYO9B, NAV1, NCOA3, PAPOLA, PKP2, PLCG1, PNPLA7, PREX1, PRPF18, PTPRG, PTPRN2, QTGAL, RPS6KB1, RSBN1, SGPP2, SLC25A19, SMARCA4, SMARCC1, SPTLC1, SULF2, SZRD1, TAF4, TBL1XR1, TEX14, TOP1, TPD52L2, TRAPPC4, TRIM37, TSPAN3, TXLNG, UBE2V1, VAV3, ZMYND8

Column: supp_gkv562_nar-00852-met-k-2015-File012.xlsx-Supplementary_Table_S1-Unnamed_1
Caption: SUPPLEMENTARY DATA
Genes (46): ABCC1, AK7, AMPD1, AP4B1, ATXN7, BCAS4, BEND7, BLTP3A, BRIP1, CARM1, CCDC170, CD101, DIAPH3, DPH7, DRG1, DSCAML1, ELOVL7, ESYT2, FAM171A2, FBXO42, FCHO1, ITPRID1, MSI1, MYC, NUP210L, PHTF1, PPM1E, PRICKLE2, PTPRG, RAD51C, RGS17, SENP6, SLC9A8, SULF2, SYAP1, TBX2, TEAD4, TOP1, TTC6, ULK4, USP32, VAV3, VMP1, ZFP64, ZMYND8, ZNF217

Column: supp_gkv562_nar-00852-met-k-2015-File012.xlsx-Supplementary_Table_S2-Unnamed_19
Caption: SUPPLEMENTARY DATA
Genes (30): ABCA5, ARFGEF2, ARRB1, ATP1A1, ATP9A, ATXN7, BCAS1, BCAS3, BCAS4, BMERB1, DDX42, ENO1, ESR1, GATAD2B, KRT19, MYO6, NCOA3, PNPLA7, RPL3, RPS6KB1, SGF29, SLC25A19, SMARCA4, SRGAP2B, TANC2, TBL1XR1, TPD52L2, TXLNG, UNK, ZMYND8

Column: supp_gkv562_nar-00852-met-k-2015-File012.xlsx-Supplementary_Table_S2-Unnamed_20
Caption: SUPPLEMENTARY DATA
Genes (19): ABCA5, ABCC1, ATXN7, BCAS3, CA4, CARM1, CCDC170, DPH7, EDARADD, KLHL35, NBPF20, NUP210L, RGS17, SENP6, SRGAP2, SYAP1, USP32, VMP1, ZMYND8

Column: supp_gkv562_nar-00852-met-k-2015-File012.xlsx-Supplementary_Table_S3-Unnamed_11
Caption: SUPPLEMENTARY DATA
Genes (242): AARD, ABCA5, ABHD11, ABI1, ACTB, ACTG1, ADAM9, ADI1, ALDOA, ANKRD11, ANP32E, APEX1, APPBP2, ARF1, ARFGEF2, ARNT, ARPC2, ARRB1, ARRDC1, ASCC1, ATF6B, ATP1A1, ATP5ME, ATP6AP1, ATP6V1A, ATP6V1G1, ATP9A, ATXN7, AUP1, BAD, BCAS1, BCAS2, BCAS3, BCAS4, BLVRA, BMERB1, BSG, C12orf56, C15orf40, C1orf210, CALM2, CAPZA2, CASP6, CCDC14, CCNB1, CCT7, CD9, CDC6, CEBPG, CELF1, CEP43, CEP63, CHID1, CIPC, CLDN3, CLU, CNBP, CNIH1, COPS6, CPTP, CTSL, DDOST, DDX39A, DDX42, DENND5A, DHRS4L2, DKC1, DNAH3, DRG1, DSCAM, ECHDC2, EHMT1, EIF2AK3, EIF3E, EIF3H, ELP2, EMC3, ENO1, EPCAM, ESD, ESR1, ETFA, EZR, FADS2, FAM177A1, FIP1L1, FKBP14, FTSJ3, G3BP1, GATAD2B, GDF1, GFM1, GFRA1, GIGYF2, GIPC1, GLO1, GLOD4, GMPS, GNAS, GOLM1, GSN, H3-3B, HACD2, HAT1, HIPK1, HLA-C, HMG20B, HMOX2, HNRNPAB, HSCB, HSP90AA1, HTRA2, IL17D, ILF2, IQGAP1, IRAK4, IRF3, KHDC4, KRT19, KRT8, LAMP2, LAPTM4A, LLPH, LMAN2, LMAN2L, MAN1A2, MAP1LC3B2, MCM7, MOB4, MRPL46, MRS2, MTCH2, MVD, MYH9, MYO6, NACA, NAPA, NCOA3, NDFIP1, NDUFS8, NELFCD, NME9, NQO1, OAZ3, OTUB1, PAPOLA, PARD6B, PDCD10, PDS5B, PGK1, PHPT1, PIGX, PNPLA7, POLD3, PPM1G, PPP1CB, PRDX1, PROSER2, PRXL2A, PSAP, PSMA4, PSMB5, PSMC5, PSMD12, PSMD6, PTPRF, RAB10, RAB31, RACK1, RAE1, RAF1, RAP1A, RASSF7, RBBP7, RGL2, RHOBTB3, RPL3, RPS6KB1, RRM2, RSL1D1, S100A14, SAFB, SARNP, SCO1, SEC11A, SERPINA3, SETD5, SGF29, SHC4, SHKBP1, SLC25A19, SLC25A24, SLC25A39, SLC39A6, SMARCA4, SNRPC, SP2, SPINT2, SPTSSB, SRGAP2B, SRSF7, STOM, SYAP1, SYTL2, TANC2, TARDBP, TBCEL, TBK1, TBL1XR1, TCEAL4, TCTA, TDRKH, TIMM50, TMED9, TMEM106C, TMEM116, TMEM126B, TMEM64, TMEM9, TPD52L2, TSPAN15, TSPYL2, TUBA1B, TUBB, TXLNG, TXN2, UBAC1, UBE2V2, UNC50, UNK, UPF3B, USP32, USP34, VAPA, WDR33, XBP1, YIPF5, ZC3H7B, ZDHHC9, ZMYND8, ZNF2, ZNF638

Column: supp_gkv562_nar-00852-met-k-2015-File012.xlsx-Supplementary_Table_S3-Unnamed_12
Caption: SUPPLEMENTARY DATA
Genes (231): ABCC1, ACTB, ACTG1, ACTL6A, ADNP2, ADRM1, AHSA1, AK6, AK7, AKR1E2, ALDOA, ALG5, ALG8, AMPD1, AMY1A, ANKRD28, ANXA2, AP3B1, APOD, APPBP2, ARF5, ATAT1, ATIC, ATP5F1C, ATP5MC2, ATP6AP1, ATP6V1A, ATP6V1E1, ATP6V1G1, ATR, ATXN7, BCAP31, BCAS2, BCAS3, BSG, C6orf141, C6orf62, CA4, CALM2, CAPZB, CARM1, CBLN4, CCDC170, CCDC73, CCT7, CD24, CD59, CD9, CDIPT, CDK7, CFDP1, CHMP1A, CIPC, CLU, CNBP, COPS6, COX18, CRIP2, CTSD, CXXC5, CYB561, DCP2, DDR1, DDX5, DHRS4, DHRS7, DIAPH3, DLD, DPH7, DYNC1H1, EDARADD, EIF1, EIF2A, EIF3D, EIF3E, EIF3H, EIF4E2, ELOVL1, EMC2, ENO1, ERG28, FAM234A, FITM2, FLNA, FNBP4, GAPDH, GINM1, GNAS, GTF3A, H2AZ1, H3-3B, HACD2, HK1, HLA-B, HSPB1, ICA1, IFT70A, ILF2, KLHDC3, KLHL35, KRCC1, KRT10, KRT19, LAMP2, LAPTM4A, LDOC1, LRATD2, MAMDC4, MAP1LC3B, MCCC2, MCM2, MDH1, MESD, MFAP1, MGME1, MMP19, MRPS15, MVB12A, N4BP2L2, NACA, NANS, NBPF20, NBPF6, NDUFB7, NELFCD, NMRAL1, NQO1, NSDHL, NSMCE4A, NUCB2, NUDC, NUP210L, ORC5, PAAF1, PCMT1, PDCD10, PDCL, PGK1, PICALM, PIGP, POLD2, POP5, PPP1CA, PRICKLE2, PRPF38A, PSMA4, PSMB5, PSMC3, PSMD12, PSMD14, PSMD6, PSMD7, PSPH, PSTPIP2, RAB5A, RABGEF1, RACK1, RAD51B, RAD51C, RAD9A, RAE1, RDH14, RGS17, RGS19, RHBDD2, RPS20, RRM2, RTF2, S100A14, SAR1B, SCAF11, SCD, SCP2, SEC22A, SENP6, SERPINA3, SHMT1, SKIC8, SKP1, SLC30A5, SLC35D2, SLC38A1, SMIM22, SNX3, SPINT2, SPOP, SPTSSB, SRSF10, SRSF5, SRSF7, SRSF8, SSR2, STAT1, STMN1, SULF2, SURF1, SYAP1, TALDO1, TBX2, TCEAL4, TCF25, THOC7, TIMM23B, TK1, TMED10, TMEM41B, TMEM64, TMEM9, TOM1L1, TRAPPC1, TRAPPC12, TUBA1A, TUBA1B, UBB, UBE2V2, UBL3, UBR5, UBXN1, UGDH, UMPS, USP14, USP32, VMA21, VMP1, WDR82, WSB1, XBP1, YIF1A, ZC3H14, ZDHHC4, ZMYND8
